Source: Rummagene, which extracts columns of genes from supplementary tables. Genes are given as human symbols even where the study used another organism, and not in the table's order.

Genes (11): MMP9 CD14 CD47 CALCR CA2 TNFRSF11A CD44 CD68 ATP6V0D1 OSCAR CTSK
Column: 13619_2024_Article_205.nxml-Table_1-Cell_Surface_Marker

Paper: PMC11469995
